Paper: PMC11465925
Gene lists read by software from the paper's tables and supplementary files (Rummagene). Names were converted to human gene symbols, whatever the organism studied; row order is not kept.

Column: 12885_2024_13016_MOESM1_ESM.docx-2-Cytokines
Genes (13): TNFSF10 IL13 IL10 IL2 KITLG IL17A IL4 IL7 CCL2 VEGFA IL9 IL1RN IL6
